Source: Rummagene, which extracts columns of genes from supplementary tables. Genes are given as human symbols even where the study used another organism, and not in the table's order.

Genes (2461): SCYL1 NUTF2 PLXNA1 PISD BAG3 NBPF12 MXD4 REEP4 NIPAL3 TBC1D9 CHST11 PNP TSPAN6 DBF4 TNC SACK1D KIFC1 IFITM1 MBOAT1 TUBB RIPOR1 FDPS CNOT9 KIDINS220 PXDNL VSIG1 GATD1 VIRMA NEK2 CCNA2 MT-ND4L POLH BYSL ZC3H7B CDK2AP2 C19orf25 CAVIN1 ADCK2 MPP7 HSD11B1 DNMT1 PABPC1 MCC STARD5 FANCG CCNL1 CELF2 KIT RAD23A GLS TTF2 RSPO3 GLCCI1 TRIM38 FBXW7 FKBPL NCOA4 DGCR6 GFPT1 C17orf113 CDC14A CEP170B LRCH4 ABCD3 HS6ST1 PCYOX1L SMYD3 RPA1 SART1 GATA6 CLDND1 YAP1 ADAMTS15 MOCS2 CUEDC1 MAP7D1 IRS2 PNMA1 AGA ZNF837 RUMY1 EEIG2 FEN1 EMC2 NOP56 PLSCR4 IER5 NEMP1 AHCY UTP3 RHOQ TGFBI UBE2H CENPF LSS CD109 CARD19 ATXN7L1 PROSER3 CPNE2 RECK DKK3 CCDC59 ACER3 CSRNP2 ATL1 PRDM10 OAS1 AAMP TMEM171 DOK3 PIMREG H3C6 PAQR5 TMEM167A KAT2B EDARADD BID RAB27B SP100 MAP1A KMT2B CIZ1 TNFAIP2 NOLC1 GALNT10 TCTN2 NR1D1 LRR1 ACSS2 CBX3 NUDT11 CHERP HMGA1 SLC25A16 ATAD5 UBXN8 ALG8 JAZF1 LRRN3 INA FERRY3 FNDC3A TAP1 BRIX1 NTN4 CPQ MSMO1 SLC2A11 NUP188 HOXD8 ITFG1 NUSAP1 MYORG RABEP1 FBXO32 EFR3A GRIK2 SIX4 PAK4 VIPAS39 RAD54L2 SMG5 SENP1 CTSL DBP ANKRA2 TBC1D31 PGAP1 DIP2C WAPL DCBLD2 GJC1 RNF24 ZNF273 NHSL2 DLGAP5 RAB4A RIN2 EMSY MET XAF1 PITX1 UBE2S PCYT1A TSPAN5 CDV3 PDE5A DKK2 PCDH18 EMP2 WDR4 HEY1 APOBEC3B ATP6V1D SYT11 CLU DCP1A HHAT GOSR2 LMNA IFI35 MDFIC ZWINT ARHGEF1 ZNF620 POLD3 LIF PNPO RTEL1 MIIP KIAA0825 MAGED2 PHLDA3 F8 KCTD13 FAHD1 GSK3B MRPL16 NUMB SLC8A1 PPP5C ZRANB2 CFL2 PHLDA1 NDOR1 TICAM1 H2AZ1 MIER1 ARHGAP28 CDC25A COL11A1 SLC30A4 PCDH9 SH3D19 PEAK1 CCPG1 CFB NBPF14 KRTAP1-5 ILF2 SOCS4 CENPU ELMOD2 SHC1 MASTL EDIL3 MMP9 MX2 LRRC37A2 PCDHGB2 BMP4 MYO6 USP18 JAK1 CMC2 BRCA2 NCOA6 SPIN4 COBLL1 PPP1R3C SLC39A14 FHOD1 DCHS1 REPIN1 ANP32E CPE CAVIN3 NDC80 TRAF1 DCAF6 TPP1 AMPD3 TAF9B RARS2 IL34 ROR1 CEBPD HLA-C VPS41 AXL ING4 UFL1 DBI LTBP4 SMARCE1 ENC1 BCAR1 FXN ITPRIPL1 PDE4D EPS8L2 TRIM37 PCNP TBC1D2 SAMHD1 SRSF6 RAD51D KDM4B NATD1 COG4 RCAN1 PTPRA CLN8 HAS3 KXD1 AURKA SAMD12 NAP1L5 SRGAP3 CDC42EP4 TOP2A KIF24 MAGOH MFSD2A FUCA1 EPG5 AJUBA CHRM2 CLN5 MT-ND5 USP31 WIPF1 CLMN HSPB3 TMEM183A ZNF608 THRB PPP1R13L STIP1 CPT1B PRAG1 IP6K3 PHKB TTYH3 SMAD7 TMEM160 AKTIP TRAF2 RAB40B RANBP1 PDLIM7 AKR1B10 PCGF2 ZNF609 GTSE1 TMEM41B KIF18A EDA2R MISP SELENOP MFGE8 RHBDF2 ORC1 NUDC DRC4 PFDN6 F2RL2 FGD4 PSMB9 DDX17 TWIST1 SLC2A6 DRAM1 SERPINH1 GRAMD1B B4GALT5 DHX16 KIAA1958 PRKCA THNSL2 CLIP2 SRPK1 KCNJ8 TUBA1C NADSYN1 MPRIP ASPM LYSMD3 EXOSC2 MIF4GD NCAPG2 AQP3 TNIP1 TAF4B FLII TRAM2 WBP11 FDFT1 SPOCK1 SRSF7 MEGF9 TRIP10 SHCBP1 RSAD2 DNMBP CCN2 MAP4K4 OAT SBDS GNAQ RFLNA TFB1M SGO2 SDC2 SAMD9L NUCLEOLIN EVI5L NUPR1 CBY1 PI4KB TBX3 FAM107B LMO4 DDB2 BLCAP AJM1 TMEM106B ABHD14B MTHFD1L POU2F2 FKBP10 MATN2 PIM3 CXCL8 GALNT2 ARMH4 DAAM2 CAT PLEKHA7 PALLD HASPIN IKBIP MCTP1 FOXN3 DPP9 CRHBP NPTN HIP1 CSNK1E WBP1 CFLAR DLK2 WDR62 SAMD9 NCF2 SLC7A5 USP10 DHX15 DDB1 P3H2 PLPP1 VEGFC ZNF483 IQCC CRIM1 DCTN5 SELENOS RRM2B SPSB1 MAN2A1 BCAR3 RNASEK NCAPD3 OPTN NDFIP2 FLI1 PLCL1 MRAS DTX2 C6orf120 RBM43 SNRPA WARS1 TMEM47 MORC4 PROCA1 WDR12 HYOU1 PHF10 PNPT1 SORBS3 SH3KBP1 RFWD3 PELP1 RMND5A USB1 SYTL2 PURB RWDD2A MITF DENND2A XRCC2 ZNF710 RAVER2 CEP55 LRATD2 BDKRB2 RASSF7 CD59 MFSD12 GPR176 NEK9 STIL CCL2 NUP62 EIF3H TMEM45A SLC52A1 LIN9 ANK2 FGGY CLTC ERCC6L FRRS1 SMIM45 DHRS12 PAWR MBTPS1 IRF7 MT-CO1 RMDN1 GMFB THOC6 PUM3 TNFRSF1B JKAMP SERINC5 PHLDB2 CEMIP2 MID1IP1 FDX2 RBPMS2 NUF2 RFLNB NDUFC2 CENPA SYCP2 NGLY1 PEG10 TICRR ELOVL2 LPXN E2F8 MOK RNF4 SGMS2 CKS1B CHURC1 PPAN-P2RY11 CHST3 FKBP5 TIMP2 GET1 TRIM35 TPT1 VCAN CILK1 STARD8 TM7SF3 GLA CD44 BCL2L12 ITGA2 DISP1 TCF7L2 ZC3H12C ORAI1 DDX46 CYFIP2 TRAK1 LAMA2 ATOSA SH3GLB1 CERCAM CASD1 PHC3 ATAD2 CDK1 SSBP2 EPB41L1 RCN1 GPRIN1 PRKACB DPF2 FKBP4 CXXC1 LRRC15 PLAC8 POSTN MRPL38 SLC22A4 USP28 ASCC3 CLEC11A COX11 GRAMD2A SYNGAP1 ETFB GNAI1 SLC20A2 RPS6KA5 CTSF GIPC1 TPX2 MAP1LC3B LGALS3BP CALCOCO1 F2R MT-ND2 IL4I1 RAB6B STMN1 NDST1 DYNC1LI2 ASTN2 STK35 ALDH7A1 TLK2 MINDY3 CHST1 H3-3B TRIP6 GSDMD NAV3 PCSK9 OSTC COX7A2L RNF38 MEX3B CRABP2 CXXC5 IL4R MICALL1 FAM89B CXCL5 MANBA KYNU IARS1 HLA-B PSG5 TRAFD1 DTWD2 VAPB BAHCC1 SNAPC4 SESN2 RER1 LASP1 SMAP1 HS1BP3 EIF3L SREBF1 ATXN2L SLC7A6 KITLG RRAGA NPIPA1 CAV2 RCC1 SLC30A9 CHEK1 RASA2 TBP MANSC1 INTS11 SLC1A5 ZDHHC7 MICA CDC20 NT5C ATP6AP2 ISG15 ITGA6 NBAS PLPP2 SIM1 PTGES FAT4 CHML ARFGAP3 TCF21 MAP3K3 ELOVL5 ATP1B1 ADAMTS14 PCBP4 PDCD4 NUP93 MRPS24 LRRC41 EIF4EBP2 PLEKHG3 PNRC1 LNPEP DOP1A KCNG1 CENPW TNFAIP6 NR2F2 TP53I3 MIDN SEMA3E FNDC4 SLC19A1 ABHD17C BLM B9D2 C11orf24 LPP VGLL3 E2F5 GRHPR CKLF-CMTM1 CABLES2 NAMPT SIK1 PPP2R3A XBP1 WDR55 RGS5 VIM CIP2A DEPDC1 SH3BP1 GAMT CHP1 FAT3 NUP43 PANX1 ICAM1 GFPT2 LIMA1 LGR4 ANKRD13C GDF6 ETV4 RGS4 FAXDC2 MAPRE3 OSBPL6 GCFC2 SIPA1 TRIOBP NAV2 STX17 MFAP4 ALDH6A1 SLC23A2 DDX49 CCDC157 SIAE NUP35 NUDCD1 PPM1D HNRNPL SNX1 MKI67 AP2M1 WASHC4 RPL39L ADAM9 EFNB1 MOSMO SUMF2 PRMT1 H2AZ2 VPS13C CAPNS1 PARP11 EGR3 CBL TWNK ADAMTS4 FETUB EZH2 LAMB1 SH3RF1 REL GGA3 TMED3 CALU SUN2 KRT18 SEMA4B SLC45A3 RWDD4 TP53I11 KIAA1191 MT-CO2 CDK9 CITED2 RHOBTB1 CNNM3 SNRPD1 P2RX6 RNF207 KLF16 FEZ2 THBS2 SFXN3 WSB2 CTIF ZNF540 ELAPOR1 SYPL2 PBK ITGB8 BTN3A2 MYD88 ST13 KCNQ3 ETS1 ATP6V0E2 TAGLN2 AKIRIN1 ADPRS E2F4 SRSF3 AMZ2 ASF1B AHSA1 LRRC32 NTAN1 DHX33 PLK1 CLIC4 B2M WWC1 MYO5A ZNF512B CHUK RIPK2 RUSC1 CAV1 STC1 TMEM158 TMEM200A RIGI SCD5 PTEN PKIG HEXA HAUS8 LAP3 CLMB DPYSL3 KCNH1 PFDN2 MICB OSR1 ERGIC1 CCDC61 CAPN2 ITM2B IFIH1 GLMP ACOX1 IFI44 IGFLR1 LRWD1 N4BP1 CLCC1 JUNB HPS3 CDH11 DMD CCL5 FBL RFC4 ERCC2 UBE2C ANGPTL2 STRIP2 FZD2 NBPF9 WDR5 SLC27A4 ITPKA CCDC80 C11orf98 CRISPLD2 DDR1 MAP3K7CL IL21R ZXDA LAMP1 DACT1 MGARP HMBS ZNF165 DYSF C5orf34 ACLY MT2A SMOC1 TXN2 KLF17 RYBP PCSK5 FBXW8 ARFGAP1 LRRN4CL TMTC3 ANKRD10 RCAN2 PCDHGB7 XPO5 RNF44 WIPI1 ANPEP ATP2B4 DTX3L HS3ST3A1 CENPE DAZAP1 NOP2 KCNS2 BDKRB1 QDPR TMEM39B SORD RPS27L UBE2V1 FKBP7 BUB1 JADE3 TPRG1L TFDP2 GCAT ARPC1A IFI6 MAP1B ALDH1A2 EEF1A1 KDM4A CREBRF PPP1R7 TUBB4B IFNAR2 REC8 CHPF2 DNAI3 DDX21 NT5E SERPINA9 TNFRSF9 CFAP68 C3 EXOSC10 GTPBP3 TMEM184B PRPF31 EMP3 HLA-A LMF1 ZNF548 SLC28A3 EXOC5 ARNT2 TM4SF1 GOLM2 PEX5 EMILIN2 GBE1 CDCA8 AK5 SNX18 SNX17 ZNF697 LAMB3 SGO1 KLC2 ZC3H12A SP110 INCENP KIF13A NR1D2 HNRNPH2 WASHC3 TRUB1 NRP1 CD83 NRP2 GDAP1 USP51 COASY EPM2AIP1 SINHCAF IL1A BMI1 SPARC HENMT1 PDGFRA ABHD12 RHOJ ZNF598 CLSPN PARP14 EHD2 SOCS5 LY6K URM1 CYB5R1 METRNL LIFR CENPI SUGCT APLN PSD4 GREB1 CCDC9 TFAP4 IFI16 CCDC85C HNRNPR RNF185 MT-ND4 NFE2L3 GJA1 FBXO22 SERTAD2 LRP8 NUAK1 BNC1 SRPX2 SPN TIPE1 AIFM1 CGAS UBR3 ZDHHC3 PYGL SULT2B1 TRIM65 NEIL3 PAPSS2 IL6 NCAPH CHPF MAP3K5 RTL5 SRSF8 NAP1L2 HDAC10 GPR3 PLEKHM1 INKA2 WDR7 CUL1 KCNK6 SEPTIN11 PHRF1 ADGRA3 DCTN1 IL32 AMOTL2 TGFBRAP1 DDX10 HNRNPA2B1 ALDH4A1 GPR39 PRKAR2A ARID3B SLAMF7 KIF18B SH3BP5 HGF TRAM1 FOXO4 SAR1B SERINC3 CDCA4 CSGALNACT1 FBXO3 ANXA4 PLA2G4C MTDH TRIB2 SEC31A PAICS PRICKLE1 PTGER4 ATXN7L3 RNF5 BCL2L1 MAN1A2 PFKFB3 GPCPD1 PAMR1 GSTA4 IRAG2 PRMT2 B4GALT2 TMX4 KDM6B BIRC5 ELK3 U2SURP PLEKHB1 TMOD3 MTAP KIF14 FAM131A KIF4A SCN9A AIG1 ETS2 JDP2 IRF2 RPL4 ADAMTSL1 SMC4 PSIP1 PFAS CENPN CAMK2D SERPINB7 NPR3 CENPK NOTCH2NLB ST6GAL2 STS RRAGC C11orf87 NMT2 HROB IFNGR2 MVP PLK4 DARS2 CCNY MPPE1 DDIT4 MAGI2 TEX2 RBPJ XPOT BCL3 SLC11A2 ERCC6 DNER WBP4 TGFB2 APOL6 RNF168 NDC1 LDLR RNF145 IL27RA PPP6R2 NRF1 CMPK1 ADH5 HDGF HMMR TMEM154 DDIAS MARCHF2 RRAD ANKRD65 TMEM150A CLK2 KCTD7 KDM1A CERS6 SDHAF3 IKBKE FBRS CPT1A CAMK4 XPC ST3GAL1 OXCT1 MTFR2 KLHL4 PSMC3IP CENPH PLTP TMEM51 C1S HEG1 PAM CEBPG VPS11 SPRYD4 GRK2 SPEG CYB561D1 NMNAT2 GPR157 SHMT2 CES2 CCDC12 HNRNPDL ATAD3C NFIX NCBP1 LRIG3 SPINDOC APCDD1L BTG3 C11orf71 EEF1G CDC42 IL1B APOL1 DNPEP MYBL1 MIS18BP1 CCDC152 PRLR RUMY4 TCP1 ACAA1 PRC1 SAMD4A B3GNT9 PANK1 ADCY9 CDCA2 CLDN1 ACO1 DEDD2 ARL5A ARHGAP11A PLK2 ATL2 PLB1 MAFF ERN1 LIMK2 PKP2 CYP2U1 SPC25 MT1X DVL1 MMP24 CHTF18 PRPS1 GSK3A SBNO2 SESN1 TMPO PPIH CCN5 OCEL1 NFATC2IP LNPK TPRA1 HERC6 AGAP6 PRR11 CDC42BPA TES HMGCR QNG1 FIG4 TOPORS UBL3 STKLD1 XRCC1 CDCA5 NPTXR EPC1 MMS22L RPL7 SUSD1 DRC10 H2AX ILF3 DET1 ESM1 ASAP1 EWSR1 ADAMTS1 RPUSD4 MMD MAPK11 HDLBP APOBEC3C PTPN12 BTN2A1 GNG12 ATG13 SLIT2 SLX1B COL1A1 ADAM12 STAMBPL1 TRIAP1 HERPUD1 IGFBP4 NLRC5 KIF20A PRRC2A GINS1 TROAP RANGAP1 ABI3 KIF26B TMEM132A MBP PRDM8 EEIG1 ISCU GTF2H1 NBPF10 SYNJ2BP B3GALNT1 CD274 CLXN MRPS2 HMGB1 MT-ATP8 SYNC GPX1 ARHGEF39 ROR2 BTG2 GAL3ST4 SMPDL3A KIAA0513 SERPINE1 SEC61A1 FAM13B PRMT2IP EXOSC9 ANXA11 ATP8B1 DCAF5 CALD1 PLEKHO1 KRI1 HMOX1 SETD1B SPEN NPEPL1 ANKHD1 TSC22D2 ADI1 DNAJB2 GJA5 MT-ATP6 GALNT7 PIGS IFT70A EI24 SLC15A3 E2F2 UTP20 SYNPO RECQL4 SUV39H1 GPNMB FHIP2A DTL CDC25B UQCC1 ARL6IP1 SERPINA1 CFAP184 HLA-E CEP170 TCTA AP5M1 TGIF1 CDC45 DBF4B CREBL2 PARP9 CXCL2 LRRC45 NOMO3 MCL1 USP30 AFF3 ADGRG1 KIF11 FMN2 HSD17B14 RNF187 LIPG PFKFB4 C1orf216 GLYR1 BUB3 GLTP TIPARP C1R AGGF1 DCAKD VPS45 CSNK1A1 DUSP14 ABCA8 ZNF654 MXRA7 PYGB IRAK2 OXTR AHNAK2 HMGCS1 PSAT1 NECTIN2 MCAM SLC1A4 CDC6 BST2 TMEM205 KLHL17 IQCJ-SCHIP1 ATAD3B PNN RRM2 DOCK10 TANGO2 INAFM2 KIFC3 SAPCD2 WDR75 PID1 FANCA ITGA3 ZDHHC6 PFKP METTL3 PARP10 RIOK3 FRMPD3 HNRNPD GPRC5B AURKB GAS2L3 SCARB1 BAZ2A KIF2C TSPYL4 TLL1 GABBR2 TCOF1 CNTRL EIF4A1 RASA1 THBS1 MDC1 TTK KLF11 ZNF596 EVC MT-CYB TPD52L2 TRPC4AP PODN CXCL1 MDM2 NYNRIN SMS KANK2 RUMY3 FAT1 CLPB IDI1 IDS PMAIP1 SLC7A8 PKD2 BIRC2 MARCKS CACFD1 DHPS ARL13B HSP90AB1 ZNF22 UTP18 CEP85 GSN CALR ARRDC2 IGF2R MR1 ZBTB37 SOX5 KIF22 MATCAP2 ESYT2 RC3H1 PLCB3 PTBP1 SIDT2 CAPN15 TAB2 APPBP2 TET3 UNC13B RWDD1 ZWILCH RACGAP1 SEPTIN9 RELA TTC14 AKAP6 PHC2 KCNQ5 ZMAT3 AOX1 JCHAIN KLHL5 HELZ VSIR SOD2 CLEC3B SGMS1 RAB30 PDCD5 GASK1B GABARAP NSRP1 HSPA4L GLCE MARVELD1 ACER2 STAMBP HMGB2 ANXA1 OAS2 FLVCR1 BMPR1A TIE1 CPAP APLP1 UPP1 RPAP1 NR4A3 GALM SPATA18 GEMIN4 IFRD1 DNAJC1 SPATA13 ARHGDIA DNAJC5 LBH TMSB10 PATL1 RAD51 KIAA0319L YTHDF3 CAMTA2 ECT2 RAB9B ARHGAP23 CPA4 IER5L SPAG9 RTL8C CCDC69 DNAJC30 SLC43A3 DEPDC1B CDAN1 GPX8 CLDN11 STON2 ATP6V0E1 GHR RAPGEF6 CYBRD1 TMEM14B MINDY2 SBSN TEDC1 SH3RF3 POLR3A ZNF696 ATP2B1 KIF15 TOR1AIP1 PIGU HPS1 WTAP LYAR ZNF677 PLPPR4 TBC1D10A BRSK1 C1orf115 NREP BABAM2 ZEB1 INO80C FSTL1 PHLPP2 RPLP0 SMC2 CSE1L AK3 TRIM69 DAXX LY6E YTHDF2 PSD3 SQLE DNASE1L1 DNA2 ACVR1 NPIPB5 LMNB1 PCDHGB5 FGFR1 ITGBL1 BIN3 RAD51AP1 SDHC MIMS2 SH3BP4 PREX1 ESPL1 TRIM2 IFFO1 RPS6KA2 GATA3 TBC1D3D ZHX1 ARMCX3 RHPN2 CHIC1 PPP2R5D ADAR CDIP1 SHFL ENO2 GNB1L ALDH1L2 QTRT2 SLC25A46 TMEM175 TRAF4 TFPI2 DNAJB4 MFSD6 FMNL1 ACAA2 KCNMA1 A4GALT BUB1B MYBL2 DDX39A SMOX KRTAP2-3 KNSTRN LARP1B FOXF1 AK1 NBPF26 ZSCAN31 ADAM23 CNOT3 NCAPD2 RNF31 TNFAIP3 HOXC8 PDZD2 FILIP1L CNOT6 GTF2F1 TRIM47 SLC38A2 ABLIM1 DDAH2 AKR1B1 EGLN2 CHKB HFE BLOC1S2 OLFML3 SEMA4C BRIP1 CC2D1B CTF1 BMAL2 PTGFRN PAK1IP1 VPS37C SVEP1 SNX14 PDLIM4 CEP128 PLEKHA4 CLSTN2 TRAF3 CHIC2 CNKSR2 CPM CXCL6 MMP16 BAZ1A TK1 CDC25C CDKL3 TONSL ARID5B ZNF768 FGF5 SLC16A3 KPNA2 TNFRSF8 TNIP3 ATP6V0D1 KLHDC10 ACAT2 MED29 RAPH1 LTBP3 SHB TIMELESS PERP HES7 TEX261 TPBG TNFRSF10D OIP5 PDGFD GART PKN3 MSL1 HJURP ARL6IP5 ADAMTS5 SNRPN CHRDL1 WDR45B NT5DC2 TSPAN10 MCOLN3 RNF11 PRRC2C IL18BP GLRB HNRNPM CAVIN2 BFSP1 SIRT2 PDXDC1 NNT STK38 MBOAT2 MCM8 TSKU RDH11 NPC1 HEATR1 MTG2 ZDHHC9 RPGR CYP1B1 GTPBP2 CTSS RSU1 FBXL5 DYRK2 SLC6A15 GDPD3 PITHD1 TCEAL8 TIMM8B MICAL2 ING1 CYP51A1 GPAA1 GTPBP6 PPRC1 PSPC1 MCM7 CD70 PARP1 TIGD6 HEBP1 FHDC1 ARB2A MYO19 SMARCA4 APOLD1 HERC5 CKAP2L DDX54 NCDN STK17B BARD1 AP1S1 SLC38A4 PDCD2L RAD21 MRPL2 CLEC14A TIGAR MLLT10 DGCR6L HCFC2 SYTL5 S1PR3 CCNK CDC42EP3 EIF3F FAM168B DHX58 UBE2T TP53RK SNRPA1 C6orf62 ZBED11 TMEM254 NFKBIB IQGAP3 NDUFB5 CD82 INSYN2A FBXL2 CNTNAP1 FMNL3 INSIG1 MYG1 CASP6 ZNF331 SH2B3 ATF7 FLRT2 UHRF1 SAMTOR CCND3 POC1A TMEM165 DUSP6 ZNF28 CSF2 IRF3 GIT2 PIP4K2A LIX1L ATXN2 UBE2B FOSL1 NELFB RAD54L HADHB MSH5 NUP160 WDR18 FHL2 SPC24 ULBP1 DGKI INPP4B EXO1 TUFT1 SLC25A20 FSCN1 PARVA MTSS1 PSME2 NCAPG SHISA5 SORL1 RNPS1 FGF7 CACNB4 VRK1 MELK CHLSN TLE3 SRSF4 SLC1A3 SLIT3 WBP2 NAPEPLD RFC3 ACAP3 ITPRIP NNMT LRRK1 NUP37 FPGT G0S2 COL4A5 RAB3GAP1 TUBA1B GATA2 GNE CD164 C2 RTL8B TRABD2A TUBE1 DFFA KIF20B HGSNAT MYL9 FBN1 PDE4A ENKD1 CRPPA NUP58 PSAP ORC6 CRYAB CH25H HLA-F UBE2O C2CD2L TRIM32 MYOF UROS B4GALT1 CCNF ZNF341 SARM1 HK2 CYB5D2 IGFBP7 TMCO1 CSDE1 SPHK1 ALAS1 TACC3 ARMC9 NTN1 ADD3 ENTPD1 PDGFC LYSMD2 WRN DCAF8 MAP4K5 RNF126 HIVEP3 ATP10D MAD2L2 PRSS12 AGAP1 TMEM263 ROBO1 GK TRIM25 SPTLC3 NASP SPTLC1 LIMS3 TMOD2 TMEM9B BPTF METTL8 GXYLT2 PHF12 PEPD UBR1 POLG SPTAN1 KRT33B SGK3 TMEM131 TCERG1 FANCD2 ETV6 MX1 ZBTB47 ANP32B CDK7 RHEBL1 CCDC92 BBS1 CRTAP PPIC ZMYM1 P4HA2 RCE1 NFKBIA SLC25A37 CXCL3 TSPAN17 TOMM40 HCFC1 STC2 SCP2 ENTPD4 FBXL6 LONRF2 TRIM6 ZXDB RNF14 CTNNBIP1 EHD3 ARL4C CTDSP1 ZFTRAF1 KLF6 SH3BGRL KCTD10 ITPRID2 SARS1 SERPINB8 CCND1 G3BP2 C1RL BTBD1 RUVBL2 REXO1 APH1B CEBPB BMP1 UBAP2L CDK2 ZNF775 IFI27 MEST HOMER3 OGFR PARPBP ODF2 ZCCHC14 CLCA2 GIPC2 SLC6A9 QPRT HMGN2 CCHCR1 DNAJC21 TP53INP1 PSG4 H1-10 EXT2 C1QTNF1 PLEC TMEM168 WRAP53 ISG20 SLC12A4 FRMD4A WDR90 MRPL12 HELZ2 ITGA11 NRG1 RAB35 TERF2IP ADAM10 GTF2H5 CCNB1 NOC4L CKAP2 FTL FGF2 OAS3 PRRG1 LOX NMI ANKZF1 PRR13 PIK3R3 NAE1 PTPN14 HNRNPH3 DAPK1 INPP5A APOL3 GNL3 RXRA ARPC5L KLLN SLC16A12 FIRRM PSTPIP2 ZFYVE1 MID1 MAFK MTURN FAM167A PKIB CHAF1A ZNF429 TSPYL1 ANKS1A FZR1 ASNS FCHO2 PLPP4 MFAP5 CDCA3 SMTN RAD54B RSRP1 VMA22 ORAI3 GPC1 THEMIS2 PCYOX1 MAP2K1 H1-0 MCM10 PRR12 KNTC1 PIGK KIF23 ATP9A HDAC11 CCAR2 ARID4B NFE2L1 RO60 ATP6V1H SLC16A2 NME7 CLIC1 HMG20B HAPLN1 MAP2K4 IL1R1 ABHD5 DPYSL4 ZNF653 DCTN4 SAMM50 PDE10A SHKBP1 STAT1 CTPS2 KYAT1 EEF2 CORO1C DENND4B NEXN LOXL2 ZFP90 RNASEH2A SCD DAB2 XPO1 HDAC9 IER3 DHRS2 MYLK GBP4 RETSAT TAGLN CEP152 RAD23B PIK3R2 ABCF1 POLD1 TOP1MT DCAF15 MSC GALNT5 PPIF NIF3L1 SCN4B TYMP CDKN1A ZNF496 SCLT1 TTC3 AHRR MGAT3 ARL2BP SERPINB2 MEX3A RELB ASIC3 ALPK2 ATP6V1A FOXM1 IGFBP3 JMJD7 COL1A2 DSTN LRPAP1 CMBL SLC4A3 ZNF219 FRMD6 TRIM14 CROT SPAG5 CITED4 RINL TMEM127 PFN2 HAPLN3 FOXP4 ARLN SMPD1 PTTG1 EFNB2 FRMD5 PIK3CB TMEM59 RAP2B PHPT1 GUF1 FGFRL1 ARHGAP10 CHD1 BNIP3L SLC26A6 PLA2G12A PIK3CD TNFRSF21 IL6ST FRMD8 DHX30 UBE2L6 MME UBE2Q2 FASTKD4 ARHGEF40 NEDD9 NR4A1 AHNAK HDAC7 COPZ2 LYNX1 TAF6 HMOX2 NLRP10 RPP38 MRTO4 MAD2L1 DCP1B DMBT1 NUP107 KLF13 FBXO25 TTPAL SSR1 PLAU ZNF664 MBOAT7 ALDH1A3 SMAD5 SLC10A7 PRRX2 SH2D5 FZD6 FZD8 ST3GAL2 IL7R ID4 C11orf96 BRD8 PLAUR PLAGL2 OSBPL1A PGRMC1 HNRNPH1 QPCTL MAP3K14 NFKBIE MCU CHMP3 SCAMP5 TMEM64 SLC25A40 GBP2 EPSTI1 EBNA1BP2 NKIRAS2 NUP155 PSRC1 HSPA5 BAIAP2 NUP85 FBN2 GIGYF1 L1CAM BROX NDUFC2-KCTD14 FAM219B NAF1 KLHL9 SLFN11 TTLL4 SWAP70 BACE1 PRICKLE2 LCORL ZSWIM4 VAT1 CERK NFKB1 LAMC1 BCL10 SNX2 ZBTB4 FANCI CCL7 EID2B TOB1 DIAPH2 UNC119B OSBPL3 PLCD3 CAPZB NEK3 ZNF436 USP53 HSDL2 RUNX1T1 ACSL3 CRY1 TP53INP2 CIT LRCH3 IGFBP5 NUP153 KLF5 HNRNPA1 PHF5A SPTBN1 NFKB2 VOPP1 CCNB2 IL24 ABCA7 BASP1 HDHD2 SCN2A FDXR MLPH DRAP1 CHEK2 MRAP2 MAN1B1 PCCB ZNF33B PALS1 POC1B-GALNT4 PSME1 WEE1 CNN3 FLNC EIF2AK2 CCDC86 DEPTOR ANLN FAM13C DLG1 NSD2 AUNIP LMNB2 BACH1 PARP12 EEPD1 RRAS ACSF2 TK2 SKA1 WLS TOPBP1 CDK11B SOX30 FBXO5 MGLL PSMB8 KNL1 ASB8 UBALD2 RAD50 EFHD2 LRIG1 COL5A1 FAM171B SMURF2 ANKRD33B PRICKLE3 ZNF629 COL6A2 DDX60 ITPR3 SNRNP40 IFITM3 ATRIP NID2 FMN1 BLOC1S6 NR3C1 TUBB6 TUBG1 HSP90AA1 CLSTN1 LIMS1 BIRC3 FAM110A ATXN1 HBEGF KPNB1 MED25 MARCHF8 EHD4 DMXL1 PLSCR1 FAS DMAC1 PCNA DKC1 CCNG1 GLIPR2 SETD7 BCL2L2-PABPN1 MRPS31 CLK3 COL9A2 PPP2R3B STEAP1 OASL SLC30A1 DAB2IP PLOD2 INPP5D ACD IFIT1 THAP11 SCML1 ANKRD13A ADAM19 FAM199X UBFD1 MATN3 TRIM16 AOC3 GTPBP1 KCNK2 CKS2 PREPL CARD10 TMEM117 PKMYT1 ARHGEF2 LGALS3 CADM1 DIAPH3 DCUN1D3 SLC7A2 WDR1 ANXA5 TAP2 FIBCD1 POLQ ZNF267 ABCB9 TMEM123 MTRR CDT1 BRCA1 CDC16 DONSON PIK3R1 TAPBP SERINC1 TRIP13 GPR68 MT-CO3 IL11
Column: media-1.xlsx-S11_IκBα-SR_DE_genes-B_Inflammatory_Cluster

Genes (1742): CEP170 XRCC2 TRAF2 HK2 EIF3F E2F8 ABCF1 MKLN1 ATP6V1E1 OPN3 GAPVD1 FKBP1A FRMD6 NFKBIZ RAB1A E2F2 SLC26A6 TOP2A CRTC2 NPIPB5 XRCC1 EDN1 MT-CO3 IFT80 TOPBP1 DVL1 BDNF EDA2R DHRS7 GPSM1 PHLDA3 NCOA6 IRAK2 RTRAF CAPN2 GRAMD1A NIPBL CLIP2 CDC25C ITPR3 KLHDC3 PAK4 LIMA1 GRK2 SSR3 OSR1 GSDMD LHX9 STK10 SKA1 RPS24 CHD7 PKIG IQSEC2 ANKRD13D FAM89B RCN1 PLSCR4 PKD1 SHROOM2 TP53INP1 PANX1 LAMB3 CFL2 SFSWAP ABCA2 ASNS NDFIP2 PHRF1 UBE2O FZD2 CNN3 SUN2 CYB5R1 TIPARP HACD3 PBX2 TSC22D4 MYBL1 PHIP ALMS1 AK4 WDR24 CDCA4 BAZ2A ZNF267 HLA-A SAPCD2 CHPF2 TXN2 PCED1A PAN3 RALA TMEM14A HEBP1 ADM DUSP3 SCD APOL6 KIF7 CHD6 MSC CHEK2 MAP1LC3A HIKESHI PRKCD EVC CCDC80 GJC1 TMEM63A PPME1 IRF2 MAP3K6 NAV2 HCFC1 CSNK1E TACC2 GPR68 KAT2B MT-CYB ARLN CYP26B1 STARD8 SLC8A1 PIGU ADAMTS1 IFI27L2 PWP2 RASSF5 B4GALT5 ARID1B NANS ASF1A GTSE1 CORO2B NOL4L RECQL4 HMGCS1 ATP5ME B4GALNT1 CXCL8 RBBP6 ZSWIM9 SNRNP25 ATP2B1 BUB1 SMAD3 HROB RPS12 RPS20 CAV1 RASA3 ADGRA3 RNF220 RPL23A SLC6A6 BDKRB1 TGM2 MT-ATP8 DNAJB5 LOXL2 PTPRA STRN4 ATF3 ATL3 CDCA5 BROX ANKZF1 NDRG1 ARID3B SNAPC4 GAS2L1 RAI1 CYP27A1 ALPK2 SNRPA NCAPD2 ANGPTL4 MAP1B KIF23 GREM1 CENPE PLCG1 RPS23 PRRC2C NR2F2 RBM41 PPIC ZMIZ1 A4GALT RPL11 SNX3 CCNA2 STAT6 CCAR2 STX4 BRK1 LOC102724023 FBXL19 AK5 MYRF GON7 SSRP1 LCA5 NCOR1 RNF11 GSTK1 SPIRE1 ABLIM1 TRANK1 RCAN2 UBE2L6 PLEKHO2 PACSIN3 LRP8 RNF114 SBDS AURKB HLA-F CCNB1 LGALS3BP COL6A1 TSLIG3A ANXA4 SLC15A3 ANLN WASHC2A PFAS EMP2 JCAD RPL32 ARHGAP19 CCND1 CORO7 TLN1 KCNMA1 KTN1 MBD6 APEH ORAI2 RAB43 SLC1A3 LENG8 IL27RA MARK3 FLI1 FLII CCNG1 ANO8 CHD2 PFN2 RNF24 CDC42BPB ADK RFLNB SRRM2 TIMM17A KIF14 ENKD1 MAP3K12 CEP131 SH3PXD2A TRABD CYP27B1 MPP7 IGFBP3 SCYL1 RO60 TPM2 TRAF7 STC2 DGKI IVNS1ABP AXIN1 TREX2 KIF24 SH3GLB2 FBXL7 PHTF1 NEDD9 EML1 INA CHTF18 PRICKLE1 GLCE KIF18B HELZ2 TSPAN31 NPIPA1 CABLES2 TUBG1 TUBGCP6 CAPZB UGGT1 VHL STMP1 NFATC2IP NRP2 DHX58 LRRK1 GNA12 TJP2 CDC42EP4 MACF1 PPM1D MYO9B HPS3 APTX COL4A1 MT-ND2 KRTAP2-3 MAFG H6PD DAB2 P3H2 DDX54 CREBBP CRHBP SEC31A DNAJB4 RPS29 USP10 GBP1 TRAF3 TMEM47 ZMAT3 TGFBI LIX1L STRIP2 ATAD2 ATP6AP2 DRC4 GYG1 TMCO6 ZNF629 PAMR1 CCNH ZXDB MTHFD2 ROBO1 RNF182 CCZ1B MAP3K10 HSPG2 DDX49 HAPLN1 MYL6 RDH10 BDP1 GNL1 TCF3 TPX2 CD151 HADHB KNOP1 ADAMTSL1 RPS6 SPARC PPIB TMEM45A ZBTB7A USB1 MT-ATP6 DPYSL2 SERF1A ALDOC TRAPPC10 TTK DUSP1 SERPINA1 PAM LASP1 NIN RPL38 RSAD2 IGFBP4 NAGK LOX CABIN1 RARS1 SRGAP2 FBLN5 SEPTIN6 RBM33 ZNF618 THBS1 ATN1 STAT1 ZC3H12A TMEM39B COX5B DYNLL1 TPGS2 CHD3 ECE1 GTF2H1 TRIAP1 WSB2 CCDC190 PCNX3 SMC4 UBA7 SIPA1 KIT TMEM208 NBPF14 COX7B NSD2 IKBKE THOC6 RPLP0 CDC45 YPEL5 RELB INKA2 DSTN BNIP3 ILF3 PITPNM1 TNFAIP3 SYNC KCTD13 HSDL2 PLAAT3 RPL4 SGK1 MAP3K5 PRPF8 NEMP1 SYNJ2 SPRED3 PCIF1 DTX2 LIMD2 FMN2 HLA-DMA MYO18A MMP24 KDM2A TOMM7 HAX1 CTSC CITED2 FILIP1L SERPINB7 STRAP AMH UBALD2 MTMR2 KRTAP1-5 MAP7D1 TIGAR ATP8B1 CENPF NECTIN2 PRR16 MAN1B1 SKIC8 WIPF2 POU2F2 NDUFB5 NCAPH CTDSP2 PRMT2IP CGAS CAVIN1 NBPF9 TMEM59 SPP1 TKT BEX1 PHF1 FAM20C RPL6 YES1 POLD3 RASA1 POLE GPHRB RIPOR1 NUMA1 FMNL3 SHCBP1 UBL3 SH2B3 PLXNA1 CSF1 TNFRSF9 KIFC3 EEF1B2 RAPGEF3 IRS2 PPFIA1 PSTK RUSC1 DIS3L2 SLC30A4 KIFC1 CAT ARHGAP29 COL18A1 BAZ1A FTL CCNF STXBP1 CMBL CPM PSMB1 SCHIP1 CRABP2 ALDH9A1 SAMD4A GTPBP2 ELOVL5 KIF22 DMAC1 CIC IL6ST RFX8 SLC25A40 TAGLN EIF4EBP2 APLF MFSD12 PGK1 ASXL1 COL7A1 BRCA2 GREB1 RAD21 RGS4 TBL3 TPP1 PASK LIG1 LRWD1 ATP6V1D GFPT2 ADAM9 NCOA4 MDN1 G0S2 NDUFA9 FGFR1 OST4 TPRG1L BRCA1 INPP4B MFAP5 ZNF654 SAMD4B SMC1A TAGLN2 TPT1 CLIC4 THBS2 CUX1 CEBPD TIMELESS LIF TXNL1 RBM15B FBXW5 C18orf54 ERN1 GSTA4 QTRT1 OSBPL3 DOCK10 TCERG1 BACH1 THEMIS2 C1S IL17RA SLC7A2 COPZ2 SRP14 WT1 PSIP1 MFGE8 RHOA MID1 ARRDC2 CHAF1A LGALS3 NUSAP1 ELL2 PCSK9 MTSS1 POSTN OSBPL5 COL6A2 BOD1L1 MLLT6 GET1 BST2 BTN3A2 CENPH TGFB2 CD82 ACTR3 BRD1 PCNT DENND4B STARD9 EHD3 KNTC1 B2M UBXN8 FZD6 IL4R SAMD9L OPA3 TNFAIP2 MARCKS ISG20 RFX3 CDKN1A UBFD1 PHKB SYNGAP1 CNPY4 EHD2 TAP1 SUGCT FMN1 APOL1 ABHD5 POLD1 YWHAB GATA6 MIS18BP1 WLS SCAF11 SELENOF TMED3 ARHGAP21 COL16A1 FDFT1 CDC42EP3 HIC1 TMEM167A XRCC3 VGF TACC3 TRIM47 KIF15 YIPF5 TTL POLQ IRF1 EIF1AX BAG3 SH3RF3 PPP1R7 PTP4A1 HERPUD1 TRIM25 GPRC5B TP53INP2 POLG KNL1 MATN2 IL6 SMURF2 NBPF15 ATP6V0D1 FBRS AKR1B10 ACTG2 MEX3A SLC25A37 ANTXR2 TEX261 LTAP1 SLC22A23 IFNAR2 BCL3 NFE2L3 CIT CCPG1 NBPF19 RSRP1 POMP SSR4 HDGFL2 COASY OAS1 NR2F6 HFE PDIA4 SGMS1 SIPA1L3 MX2 ARHGEF40 UHMK1 NF2 NFKB2 REEP4 MAML1 AMIGO2 ATAD5 BMAL2 RTTN ZNF609 RANGAP1 DAG1 NEK2 VEGFC RTN4 TRIM6 GORASP2 GPR157 PPRC1 DOT1L REXO1 CD164 TUBB4B COX7A2L NTN4 DHX33 TGOLN2 FGD1 PSME2 RCAN1 MITF SFT2D2 METRNL IL32 NBPF10 FGF5 ATP6V0E1 TBC1D31 MEGF8 PRR12 CNIH1 MAP3K11 PSG4 CAMK2D GIPC1 OAS3 SLF1 SUSD5 CEP250 RESF1 PKN3 GINS1 SNRPB2 NDUFA12 FOXF1 SEC11A PERP SHFL IL7R BRD10 CLEC11A BET1 NDC1 TMEM9B GON4L CPSF1 NUP98 SH3RF1 LTBP4 MAPK8IP3 SOD2 PLA2G4C SERINC3 PGD WNK1 SAMD9 ZNF865 RNF26 KIF11 ATP5PF KMT2E MRPS33 PDLIM5 KIF4A COX7A2 RBIS IFIT1 INCENP CBL MCM2 SQLE CAST SMOX SLC35F5 CIP2A TEP1 NID1 KITLG KLHL5 DPYSL3 HM13 DDX60 SCAF1 RPL26L1 GSN RASGRP1 PPP1R26 CCN2 DERL2 PLAAT4 MYCBP2 PIAS2 POLR2A FNBP4 TRIM14 N4BP1 ADAMTS4 PPP2CB IL17D TSPAN5 IARS1 PRKD2 KMT2B DERA BTG2 RTL8B OASL ALAS1 ILRUN ETV6 RPS17 WDR17 PARP1 ATP11A TTC28 TTC7B SHB PDZD11 ANPEP ADGRG1 RPL5 PTPDC1 FZR1 CD83 PLAU MORC4 OSTC ACTG1 CAMK2G ZNF561 RNF20 HERC2 FMNL1 BTN3A1 TMSB4X KIF21A NT5E PARP14 PPP1R3C FAM199X FAM131A TRIM65 KDM2B PAPSS2 ITPKA BRD8 POLR2K GULP1 SH3BP5 PSAT1 SASS6 NPR3 HERC5 GALK1 RCCD1 MGAT4B RPL34 NLRP10 SMC2 CAPN15 ADI1 GMFB CDKN2C ZNHIT6 MRPL33 FANCI DUSP11 ITGA1 SAP30L GARS1 SLIT2 MT-ND3 PSG1 COPA CDC42 PRDM8 RABIF BAG6 FANCD2 UQCR10 SQSTM1 LYPLAL1 PTGER4 TBC1D10A WDR62 GLI2 COL1A2 TLE3 AOX1 IRX3 TAP2 DEGS1 IGFBP5 PARP10 CLEC3B PEX2 HECTD4 TNIP1 EDIL3 CORO1C SARS1 MAP1LC3B GTPBP1 DACT1 ANKDD1A MORF4L1 ZNF598 ACLY NFASC SEC61A1 FBXL6 PSENEN TNRC18 ZNF697 APOL3 SAR1B YTHDF3 RAB3D VGLL3 NAA50 RSAD1 CCT8 KLF17 EIF3H KIF2C FBXO22 RGL2 GALNT5 FAM162A BLCAP EHD4 SDC2 SLC1A5 MYO10 CHERP FXR2 ACTB FADS1 JAK2 MAGED2 C1orf53 IFITM1 RBM10 TOMM70 MT-ND1 PLCB3 FGF2 IPO9 SLC37A4 RALGAPA1 TBC1D5 CENPI ZCCHC24 RPL23 MYH10 ETV4 JUNB KIF20B ZNF710 CARHSP1 HSP90AB1 CD63 SPIN2B NAV3 HDAC9 MMP14 CKAP2L NFKBIE NLN PROSER3 HJURP AKAP13 TEDC2 IKBIP GBP4 ATXN2L NPHP4 SPAG9 LMNB1 CLSTN1 TRAM1 CYCS GASK1B PEA15 ACACA PTGFR TMCC2 RPL9 FHL2 EID1 SCN9A HIVEP3 CLASRP TMEM230 ITGBL1 MIIP SEC13 CDH11 ZBED11 RPS27L RAD54L ATRAID CYGB GIGYF2 IFI16 P4HA2 SLC25A4 MYL9 ETFB VPS37C NDE1 ZC3H12C PSME1 PMAIP1 GABARAPL2 AGAP1 CLN5 ANXA5 FOLR3 BTF3 BABAM2 RPS6KA1 AP2M1 HDAC7 RPS4X RER1 RSPRY1 MRPL51 EIF1 CPA3 F2RL2 CYFIP2 UNK ZHX1 ASXL2 RHBDF2 MDC1 LDLR NDUFA1 CPAP MAP3K14 CDK2 SERPINE2 ARSI PRRC2A CFB SRA1 ELOB AIFM2 BLM YWHAQ PTPRE EHBP1L1 COPS2 ARV1 EP400 TRIO HMGB1 PKMYT1 NBPF8 ZNF622 EXO1 CROCC FOXM1 DPT CLDN11 CIZ1 SAMHD1 LRIG1 NUP214 PPP1R16A MPHOSPH9 TMEM132A MID1IP1 RIPK2 F3 NMD3 NFE2L1 ETFA ERRFI1 CD59 EMILIN1 NHLRC3 C3 CHML DDAH1 RRAD CLK3 ATP5PD RAD54L2 RPS25 CD177 SP100 CLN8 CXCL1 DHPS CHST11 RPL31 NBPF12 CRBN CASP8AP2 OPTN CDH10 PIP4K2A RPS18 DAP FAT3 EIF2AK2 NFIC RAB40C DNMT1 KRT34 SPRYD4 TRIP13 NAA20 ANXA1 ABI3BP IQGAP3 LBH ATXN7L3 ENO2 MYOF OSER1 TRIM16 CNOT9 ENC1 ZNF318 SYNE2 CPA4 TWIST1 WDR90 TMEM184B UHRF1 IFNGR2 NFKB1 H2AX SETD2 SBNO2 VPS13D MYBL2 HSPB8 TTBK2 TMCO1 PDPR PLEKHA4 RRAGA RBPJ VDAC1 C1R RUMY3 STXBP6 COX7C PLK4 DTX3L SRR ZC3H7B BAZ1B NCAPD3 PFKFB3 RRAS2 HLA-E STAT5A ATG2A DYSF OLA1 BLOC1S2 EP300 AKNA DKK1 CSNK1A1 TRAM2 NLRP3 ING4 SNX9 ITPR1 HNRNPA2B1 TCOF1 SMARCC2 CRACD CTSL PIEZO1 NEDD8 ZNF736 RND3 CCDC61 MATN3 ASPM ITGA2 H4C8 NREP PSMG1 NLRC5 TELO2 SIPA1L1 ATP5PO MMP16 TAPBP FEZ2 DUSP14 EEF1G TSPAN14 ACAA2 PLEKHH3 SLIT3 MTA1 EPSTI1 SH3KBP1 TES FBXO9 IFIT3 LYPD6B RPS6KA5 TRABD2A CHCHD7 RNF213 CNTNAP1 NDUFB1 SP110 LAMA5 NAPRT JAM2 SLK NRROS MOCS2 ADAMTS15 RRAGC ITPR2 OGFR TXNL4B RPS3A GPRC5A PABPC1L HIF1A ANKRD52 RFC3 CLDN1 CAP1 CHD4 FOXP4 SLC38A4 CAPNS1 NDUFB11 IL24 DAD1 RERE SLC10A3 ST3GAL2 ANKRD18B CNTRL LNPK MTBP CDK11B CDCA8 BUD13 EEIG2 NPC1 JAK1 MT-CO2 ATP2B4 HMGB2 NDUFC1 ECPAS MSL3 CTSS ARAP3 SNX18 ASNSD1 RPL26 SNRPN BIVM-ERCC5 ARL1 PSG5 CPED1 SRSF4 EMP1 SLC25A20 CYP1B1 PHF2 FHIP2A NUP62 DNPEP MAN2B1 CYB561D1 SPEG ALG2 ESPL1 TRERF1 HAPSTR1 LMNB2 TCF20 CSNK1G2 ANGPT1 PIM3 SPATA18 KCNK2 KLHL9 TM2D2 CRAMP1 HIP1R RTF2 FGD6 FAM171B TUFT1 NBPF26 NCAPG PKN1 DCTN4 CNN1 HLA-B SETD5 CEBPB LDHB RPS10-NUDT3 CLU KSR1 RAB32 RPL39 GPATCH8 RBMX GPR162 PRSS12 VOPP1 THRAP3 ASF1B GAL3ST4 UROD ZDHHC9 XKR8 ST6GAL2 PSMB8 DHTKD1 DAPK1 GPR39 DMWD DENND5B TRRAP DDAH2 RCC1 MED22 CEP85 DAZAP1 PRPS1 KIAA1958 TCEAL8 INSIG1 SESN2 DLG1 PLXND1 AGRN MINK1 PSMB9 NAB1 ISCU ARF4 EIF4G1 TOB1 RPL37 PRDX6 TENT5A MKI67 USP54 DDX39A ANXA2 SREBF1 RNF167 ARRDC3 RANBP10 UQCRB COPS3 COPS5 TIPE1 DCHS1 CDK9 TNFSF10 TAB2 TNFRSF1B TMED2 XYLT2 CEP192 ZNF768 MGAT5 PRR11 AFDN DAB2IP PHLPP2 IFT43 STK39 ACSL3 TRIM38 EI24 WWC2 BMP4 PRDX4 PSRC1 VTA1 PARP12 MAP4K4 COL6A3 POLA2 AGA TMEM245 ZSWIM4 EIF3M ACKR3 ALDH1A3 DHX30 CGREF1 PLIN2 RBP4 MAPKBP1 AXL RAB29 DLG4 AGTR1 ARHGAP11B ERAP1 MICAL3 MADD ARHGAP11A ABCC1 FIS1 MRPL45 PHF12 CDH18 EDARADD SETD1A NDUFB9 VTI1B CEP97 ARPC1B SLC16A3 LUZP1 OAT LLGL1 SH3BP4 HAGH ELK3 HERC6 OAS2 MVD BICRA ANKRD13A RHOC SEMA4B AMZ2 DCUN1D3 CNOT12 FASN CAV2 CCNY DEPTOR RPL17 GOLGB1 FMNL2 RFTN1 DNAJC27 APLP1 ADAMTS5 SMC3 DGKQ KCTD10 NIBAN2 PTPRG TONSL GABARAP CBLB NDOR1 EMILIN2 MMP2 SERINC1 PAQR8 MCL1 CXCL2 SCN8A IFI27 C1RL RPS6KA2 USP18 MELK CELSR2 CFAP298 LSS NFKBIA HGF DRAM1 PTPRS KDELR3 CXCL6 ANKRD11 IFT20 FADS2 CLTA TTC39B COL4A2 TEDC1 SMIM11 CCDC9 FLNB TNFRSF21 HINT1 PRDX5 APOBEC3G MAFF DYNC1LI2 EFHD2 TNFRSF10D COL27A1 ADGRE5 RPL35A SPEN ISG15 RPL22 HSPA12A PKIB NRDE2 FST SH3GLB1 SMARCA4 ORC1 CCL5 SPAG5 HAS3 USP24 TMEM94 MICALL1 MICALL2 TCTA ZNF740 PGRMC2 APOBEC3C RPSA CHIC2 MCM7 QSOX1 PREPL S1PR3 SRPRB ARID1A MOSPD1 LRRC15 GOLGA8B CRIM1 TP53RK C2CD2 SIN3A RPS27 PDE1C SLC20A2 IP6K1 RRM2 DLGAP5 SNX7 ZNFX1 IFIH1 KDELR2 SEPTIN11 ANP32E GNG12 HYOU1 LMNA SERF2 SUB1 WDR1 DENR SRD5A3 TMEM51 TMPO GTF2H5 AARS2 HNRNPH1 NCDN ECT2 FERRY3 MED12 ETS1 PDGFC DNM2 CMPK1 CDK5RAP2 BUB1B NEK7 ATP5MK IFI44L LMO4 SLC38A2 FANCG WASHC4 TNS3 ATP1B3 TMEM44 FOSL1 RIGI NASP OPLAH PFDN5 PARVA GIGYF1 PLEKHG3 C4orf33 GLRX2 MXRA7 RNF145 TMEM263 SYTL2 DOK5 MRPL49 BNIP3L ZMPSTE24 CLUH ADAR USP49 MAP3K7CL GXYLT2 FERMT2 NR2C2 SRPX2 ACP1 DSEL MOV10 CKAP5 ARID5B POP4 SCD5 MPP4 SERPINE1 GLIPR1 NUP153 PAWR CHMP3 CUL9 SURF6 SMYD3 AKR1B1 MFF ALDH16A1 KMT2D TFPI2 TICRR KLHDC8B CLSPN RAB42 MDM2 CNOT3 USP32 HASPIN TPR MRC2 FLNA ETS2 HLA-C SYMPK XDH CUTA BEX3 RNF44 SSBP2 GAS2L3 ERP44 ZWINT H1-0 RAPGEF6 E2F1 CCNL1 RARS2 LITAF ERAP2 RTF1 MASTL YEATS2 SLTM OXTR SYT16 SSR1 PHF10 SEC61G CYTH1 BIRC3 CNTROB F2R COQ2 IFI44 KMT2A MX1 ATP6V0A1 BPTF MYBBP1A SKP1 RPL27 TRAF1 TICAM1 FGD4 NUP188 SEMA4C EIF4G3 H1-10 EPHB4 SEC22A PTGES CELSR3 ERCC6L ICAM1 GDI2 RNF14 NUCB1 ADAMTSL4 C11orf24 GBE1 NUPR1 UBE2S PIK3CD ARHGEF10L HMG20B RPL7 IGF1R PABIR2 COMMD8 TRIM56 VAMP7 COPS9 SBF1 MTCL2 RAB30 TLK2 ITGB3 HIP1 NIBAN1 ZBTB46
Column: media-1.xlsx-S11_IκBα-SR_DE_genes-C_ARE-Up_Cluster

Paper: PMC10996681 (part 1 of 4)
